Source: Rummagene, which extracts columns of genes from supplementary tables. Genes are given as human symbols even where the study used another organism, and not in the table's order.

Genes (16): IL13, HGF, IL2, IL10, CXCL10, IL5, IL4, IL17A, CXCL9, IL6, VEGFA, EGF, CCL5, CSF2, IL15, IL7
Column: 13601_2015_Article_86.nxml--Unnamed_0
Caption: epithelial cells in response to activation by different TLR ligands. As shown in Table **1**  Primary nasal epithelial cells of 5 non-allergic individuals were stimulated for 24 h with different TLR ligands: TLR2 (PGN: 10 μg/ml), TLR3 (Poly(I:C): 20 μg/ml), TLR4 (LPS 1 μg/ml)MeanIL-1βIL1RAIL-2IL-4IL-5IL-6IL-7IL-10IL-12IL-13IL-15IL-17EotaxinFGF basicG-CSFGMCSFINF γIP-10MCP 1MIP1αMIP1βMIGRANTESTNFαVEGFEGFHGFIL-2RIFNα

Paper: PMC4677436
